Gene lists read by software from the paper's tables and supplementary files (Rummagene). Names were converted to human gene symbols, whatever the organism studied; row order is not kept.

Genes (8): CCL2, CXCL8, IL10, IL15, IL18, IL2, IL6, IL7
Column: 12917_2024_Article_3962.nxml-Table_2-Unnamed_0; 12917_2024_Article_3962.nxml-Table_3-Unnamed_0

Paper: PMC10960392
